Paper: PMC4923714
Gene lists read by software from the paper's tables and supplementary files (Rummagene). Names were converted to human gene symbols, whatever the organism studied; row order is not kept.

Column: jad-46-4-jad150020.nxml--Unnamed_1
Caption: in the AIBL SOMAscan data [15] are termed non-AIBL candidates and are given in **Table 1**  Candidate proteinsC3APOEFGHPPPYALBSERPINA1A2MLPAAPOA1APOA4APOL1AXLINSC4BPACXCL13CLUCFBCFHCFHR1(N/A)GSNHPXHRGIGHG1IGHMIL13IL17IL3LEPCCL3MMP9PLGTFAPCSVCAM1VTNVWFAβPP
Genes (34): SERPINA1 GSN IL13 HRG CFHR1 APOL1 IL3 VTN VCAM1 CXCL13 LPA PPY HPX PLG MMP9 ALB A2M CFH APOA4 TF CFB APOE INS VWF IL17A C3 LEP CCL3 APOA1 APCS CLU C4BPA HP AXL
